Gene lists read by software from the paper's tables and supplementary files (Rummagene). Names were converted to human gene symbols, whatever the organism studied; row order is not kept.

Genes (17): ATF3, C4BPA, CDH16, CDKN1A, CHAC1, DDIT3, EIF4G3, GARIN4, H2AC6, NR4A1, P4HA2, PTHLH, RPL23A, SAA1, SLC25A38, TRIB3, VEGFA
Column: fgene-11-548268.nxml--Differentially_expressed_target_genes_identified_in_our_previous_RNA-seq_study
Caption: study (Cui et al., 2014), 21 of the target genes, which are listed in **Table 5**  Twenty-one differentially expressed target genes from our previous study for the 71 differentially expressed miRNAsTRIB3PTHLHVEGFASAA1SAA3M-SAA3.2RPL23AATF3CHAC1SLC25A38NR4A1CDH16EIF4G3CDKN1ABOLA-DQBH4FAM71ADDIT3HIST1H2ACP4HA2C4BPA

Paper: PMC7744623
